Source: Rummagene, which extracts columns of genes from supplementary tables. Genes are given as human symbols even where the study used another organism, and not in the table's order.

Genes (871): SNX9, SMYD3, ACACA, UBE2Q2, RPL41, SMG6, APOE, BST2, ABCG1, ATP5MG, NDRG1, CADPS2, WDR45B, WARS1, CD68, LILRB1, GP6, EXT1, TMEM106A, KATNBL1, RPL39, DEPTOR, EPG5, NHS, FOXO1, EML4, CAST, FEM1C, MRPL52, RPS6, CTNNA1, RBMS1, ZBTB18, KLRD1, FOS, GNS, LTB, TNFAIP2, PHF6, NDUFS3, DMXL1, SH3BGRL, NFATC3, HIVEP1, RGL3, PTK2, ZMYM2, LRR1, AXL, SLCO2B1, CDKAL1, PROK2, PDE7A, HERC1, GPNMB, PABPC4, PIGBOS1, BEX1, FBXW4, KMO, GADD45GIP1, ARIH1, JUN, RPP25, CCDC85B, RBM8A, PRELID3B, ZC3H18, RPL10, SHPRH, ATF4, SLC22A23, C1QC, PARD3B, GNLY, CLYBL, PPP6R3, PHACTR4, INPP5A, TEC, UBA52, VRK1, CCDC88B, POM121C, IFITM3, CD300E, AVL9, PLEC, CCL3, CISD1, RPS23, RNASET2, TMEM165, ETV5, TC2N, TMC8, MOSMO, MT-ND1, RGS1, CIAO2B, MLF1, MAPRE2, TRA2A, FBXL17, VAV1, IGF2R, PIKFYVE, SOS1, COX7B, PFDN5, ADAM19, UBR5, STAM, SDC3, PRXL2A, ARID1B, JUND, RTN1, POU2F1, NRP2, NFKBIA, LMNA, SLC38A1, RHBDF2, DDX42, PRKN, SASH1, UBR4, ARPC5, TSEN2, DTNB, STAT3, PRDM4, CREM, HLA-DPA1, TTF1, HLA-E, CLIC1, MICU3, BTBD9, POC1B, RPL13A, SCD, PTPRM, CD5L, MOAP1, TSPAN4, RAN, CCDC93, AIF1, MACF1, DYM, PIK3C2A, MRTFA, AFF4, CTSD, SENP6, MMP9, OLR1, RPL35A, UBL5, HECTD2, ZNF331, MLLT6, CHMP1B, TRMT61B, LSM4, SRP19, RPL8, NUP107, DPY30, CCNK, KDM4B, MRPS11, DTNA, CCDC125, ZFP36L1, HIP1, CREG1, FAM20A, CCL18, PPP1R16B, DSCAM, NIPA2, VPS13B, ENOSF1, RPS24, IKZF1, ADRB2, BCAT1, ENPP4, MYO1E, RASAL2, C1QA, LENG8, ME1, STAT5A, ZBTB16, CCL4, RASGEF1B, NCK2, RNMT, CCDC91, HSPB1, GNG2, RCL1, GPCPD1, SFMBT2, S100A10, NR3C2, CNN2, CA1, RPL24, PHF3, FNBP1, MT-ND2, ANXA5, TCF7L2, ZNF438, AGAP1, MBNL1, RPL11, CELF2, SEC61G, BCLAF1, REXO1, ARHGAP26, CPVL, UST, CRK, LYZ, CRY2, KLF12, NR3C1, UGCG, KIAA1328, UQCRB, PLAUR, RAB6A, PRAM1, PID1, TXLNA, NNT, FAM3C, PPP2R5C, JMY, MT-ND4L, FOSB, FAM107B, FCGR3A, C11orf96, SKI, SLK, VCAM1, SULT1A1, R3HDM2, FLT3LG, STXBP3, TMEM140, ISG15, SDC2, HLA-DRA, ZNF266, TTC7B, PRDX4, IMP3, UBR1, NPM1, USP6NL, USP34, ELF2, SPECC1L, PLA2G7, RPL10A, TANC2, ZCCHC24, NACA, EXOC4, ODC1, ZNF846, IL7R, RPS6KA5, TMX1, DIS3L2, PNISR, BBS2, SLC30A7, CD8A, MOB3B, TSPO, EEIG2, NR2F1, KDM5D, SH3BP5, CEP85L, OAZ1, KCNMA1, ATXN2L, B2M, RHOB, IL21R, PMAIP1, NDUFA13, RORA, MYO9A, COX4I1, TMCC3, IDH3G, SLC16A10, NELL2, PPFIA1, KIF1B, CXCL12, ITGAD, MLLT3, ARF4, MYCBP2, RPL26, ZDHHC18, ATL2, DOCK10, SLC18B1, KIAA1191, PPP6C, TMEM50A, ZNF678, S100A11, TTLL5, RPS3A, CD163, KRT10, IER2, ATP5MC2, INO80, AFG1L, MFSD11, PPP4R3B, ARMCX3, DUSP1, TMSB4X, SYTL3, PRKCA, PDE7B, NPC1, EEF1A1, AP2A2, TMEM164, ETS1, JARID2, SF3A3, MYADM, MKNK1, RAPGEF1, CWC27, ARL4C, N4BP2L2, AKAP13, STAG1, SH3RF3, SKAP1, FOXP1, RCAN3, HS3ST1, TIMMDC1, YWHAB, CHD1, TVP23C, CSF1R, RNF13, LIN54, CD8B, VAPB, ZNF217, RHOU, TCOF1, CEP63, TCHP, TBCK, FLCN, GZMH, PIP4K2A, SEPSECS, C19orf25, RERE, ZFP36, RUFY3, SPRED2, CD44, RPS14, MAN1C1, MAML2, DNASE1L3, FCGRT, EPB41, HADHA, SCML4, CALM2, RUBCN, PLEKHA5, CLEC2D, STARD13, LRCH1, MBTD1, TIMD4, QKI, SCAPER, CSTA, KIF16B, SPIDR, APRT, TLR4, LARP4, REV1, FGF13, BLOC1S1, DSC2, VSIG4, ARHGAP12, KLHDC10, TTN, FRYL, RPS2, PRIM2, MBD5, VPS13A, C1orf54, RPS4X, QTMAN, JAK1, RPRD2, C1QB, VAMP5, TOGARAM1, PER1, SELENOP, ZNHIT3, YEATS2, CABLES1, APBA1, SERF2, SUCNR1, ZHX2, GPATCH8, RLIM, SIGLEC1, CD74, TMSB10, RSRC1, URM1, RPL27A, TXNRD2, RGL1, COX5B, CXXC1, FABP3, CCSER2, SLC40A1, DDX3X, ANK3, SLC9A9, LDAH, TRPM7, ABL1, CAMK4, COPRS, ARSG, DHRSX, PDK4, ZFYVE27, POLM, EFTUD2, MRPS18C, MDC1, MITF, CTSZ, RIOK1, SIPA1L1, GPR155, KYNU, RPS5, RAB32, SIMC1, OTUD1, CBLB, CDC23, FRMD4B, THAP12, CYC1, PATJ, SETD2, BCL11B, EEF1G, RAB34, MYL6, KPNA2, KLF2, SND1, RPS11, PCM1, ITGB1BP1, AKAP9, NET1, HEATR5B, COP1, ZBTB7C, ALKBH1, DIAPH2, CLCN3, CNST, RPL32, PSAP, PCED1B, PDE4B, CLEC16A, ST3GAL6, PDGFC, TLR6, TOMM6, SENP7, NPC2, REXO2, HLA-B, PIK3R1, TBC1D5, TSHZ1, FHIT, WDR37, HAPSTR1, TMBIM6, NRP1, PRR5L, NR4A3, IFI27, TSTD2, TPD52, NOTCH2NLC, BZW1, SAMD4A, SLC1A3, STK35, MAX, GALNT7, TRMT10B, GCLC, PSMB9, DENND5B, RPL36, TNRC6C, RETN, RABGAP1, TSC22D3, TXNDC16, PLXDC2, STK17A, CD82, TTBK2, ENOX2, CCDC152, POLR2I, PARP8, TMEM268, EPB41L2, MAPK1, TMEM62, NAA20, ABCF1, JCHAIN, CCL14, EIF2D, MEPCE, MYLIP, CCL5, PGAM1, RABEP1, TECPR2, AFAP1, THBS1, TRA2B, PSMB10, CEP120, VAMP8, CHD9, EFHD2, ARID4A, RPL13, TRMT44, SC5D, CUTA, PIP5K1A, SPRED1, AAK1, CEMIP2, SLC7A1, PHTF1, PSME4, ACTB, PLEKHA2, TPT1, STAU1, FER, MYO10, NR4A1, PRELID1, ZDHHC2, DDX51, PPM1K, MGAT4A, MS4A7, YTHDF1, KLHL6, SETD5, LSM3, IDI1, CDK17, CD63, HLA-DRB1, ITM2B, GRN, MAN1A2, IFRD1, PLD3, ATP2A2, LIPA, PISD, MT2A, REL, ZC3HAV1, GTPBP10, ACOT7, ELF1, ARHGAP18, ETFB, PTPN4, FILIP1L, TMEM117, LSM6, POM121, ANKRD12, RARS2, EHD4, RAD51B, TBC1D9, LGMN, ZSWIM6, CLK1, CD3G, SLC36A4, RESF1, JDP2, ZSWIM8, APMAP, KLF3, VTI1A, TYW3, FKBP8, IGSF6, HERC3, NDUFA12, RNF125, DENND4C, PLCL1, GUK1, MCCC1, POLE4, MCTP2, CD37, DOCK7, RPL34, PALS1, MICAL2, ZBTB14, BACH2, LGALS1, MARCKSL1, MFN2, YBX1, EPC1, RUNX1, TYW1B, LRRC8C, FUCA1, OAS2, GALM, PLEKHA1, MS4A4A, A2M, RAPH1, USP3, CPM, APH1B, APOC1, LNPEP, LRIG1, RHOBTB1, NHSL2, N4BP1, MAN2A1, TGFBR3, TIPARP, CNOT6L, SRPK2, CCL8, MERTK, ATR, R3HCC1L, ZEB1, MCCC2, INPP1, ATP5PO, LPP, CMC1, TNKS, STK24, ABLIM1, IDE, SPIRE1, TMCC1, P2RY14, KAT2B, SOBP, AQP11, DGLUCY, TICAM2, SIAH2, SAMM50, TM2D1, RPL22L1, PHF20, CHMP7, PRKX, S100A6, ABCD3, MAN1A1, HSPA8, KLF6, EDA, IMMP2L, GNG11, PLCB1, PPIF, AFG2A, DDX5, METTL21A, ATP6V1A, AFF3, TRAPPC3, FABP4, MVB12B, PIGL, KLF4, DUSP16, BBS9, PIGG, RPS8, TRRAP, CDC42SE1, FNIP1, GLUL, ATXN7L3B, NNMT, RPL37A, MGRN1, ACVR2A, NKG7, SRRM2, NSUN2, ZNF10, C5AR1, WIPF2, RCOR1, SCYL2, FKBP5, HSD17B10, LENG9, CTSB, PPP3CC, ZNF407, DBI, PYM1, XPO4, FAR1, FTH1, EEF1AKMT2, FOXO3, MRPL1, PHPT1, RPS13, HGS, HLA-C, EFL1, SLC38A6, ANKRD36C, CTSC, TOMM5, CSTB, MGAT5, SRBD1, PDZD8, FRMD4A, TLNRD1, DPYD, BCL2, WWP1, RPS28, MYD88, SMC3, SERINC5, ITK, TATDN2, GADD45B, FGD2, CHST11, CD86, GM2A, ATF7IP, TTC28, PDE3B, ATM, ACTG1, KLRB1, GLOD4, BICRAL, PER3, NCKAP5, LMBR1L, MTHFD1L, PSMA4, DCTN3, CCNH, FTL, NME2, ZNF445, TPP1, NFATC2, RNF150, CST3, CTIF, LITAF, ODF2L, KANSL3, WASHC4, FLNA, HECA, TRPC4AP, QSER1, SHKBP1, LUZP1, ZBTB1, RAP1GAP2, CDKN1A, BLVRB, RALGAPA1, NAMPT, CENPC, ANAPC11, NPHP3, RBX1, CDK6, ERN1, COBLL1, ITSN1, FUS, G6PD, FAU, PTCH2, TUT4, GNG5, TMEM255B, RBP7, NDFIP1, ELL2
Column: 40364_2026_936_MOESM22_ESM.xlsx-Sheet1-Unnamed_0

Genes (870): CCNH, SRBD1, GPCPD1, PRDM4, BEX1, ATR, S100A11, FABP4, RAN, MYADM, BCL2, POLR2I, SCD, STARD13, NPM1, SIMC1, ODC1, TMEM106A, WARS1, FABP3, GP6, FKBP5, TATDN2, FUS, BBS2, TRMT10B, CSF1R, ZBTB14, ZNF407, CLEC16A, SH3RF3, KYNU, MBD5, CTSB, MFSD11, JAK1, MYCBP2, MOB3B, QKI, VSIG4, BCLAF1, COX5B, R3HDM2, FAM20A, HLA-C, TPD52, LITAF, SH3BGRL, QTMAN, USP34, MCTP2, KIAA1191, LSM3, NNMT, N4BP1, LMNA, MLLT6, EML4, USP6NL, AIF1, RGL1, SLC38A6, NNT, PLCB1, NOTCH2NLC, OAZ1, SMC3, URM1, RARS2, REXO2, ATXN7L3B, KMO, ADRB2, TMEM140, POLM, CSTA, BTBD9, HLA-DRA, UST, ZNF438, CDC23, CAST, PARD3B, CTSD, RUNX1, AVL9, CTNNA1, AP2A2, TPP1, TLNRD1, CCL18, RHBDF2, CDK17, NPC1, NRP1, ENOSF1, TTBK2, COBLL1, DHRSX, DSC2, STK24, PLEKHA1, SRP19, GNLY, RPS3A, PPP1R16B, PRKX, SLC30A7, RETN, PIGL, PLXDC2, ADAM19, DIAPH2, ITK, VRK1, S100A6, FOS, NFATC3, LNPEP, KRT10, CCDC91, ITM2B, TBC1D9, RNASET2, VAV1, SELENOP, SCML4, PHTF1, TIMMDC1, ZCCHC24, TMSB10, RAB34, CLCN3, NFATC2, PPP3CC, ZSWIM6, LYZ, ZNF10, CHMP1B, LENG9, SPECC1L, CLK1, CLYBL, ELL2, NPC2, PLAUR, IMP3, HIVEP1, TRMT61B, HECTD2, PRELID1, PHF20, PIK3R1, ATM, CXXC1, ANKRD36C, KLF12, PCM1, PIGG, MMP9, POM121, PLA2G7, KIF1B, UBE2Q2, FCGR3A, PDE7A, TSHZ1, RPL11, RCL1, CEP63, MS4A4A, PPIF, RBX1, PSMB9, CREG1, CD63, CCNK, ZNF678, ITSN1, HLA-E, MAN2A1, TICAM2, RHOBTB1, RPL39, MACF1, HEATR5B, TRAPPC3, MLLT3, SULT1A1, PTPRM, CDKN1A, RUFY3, NR4A3, DDX3X, CEMIP2, PATJ, SLK, SHKBP1, RLIM, TSPAN4, HIP1, C11orf96, NFKBIA, LRR1, FOSB, DTNB, MVB12B, FOXO1, RASAL2, LIN54, LRIG1, GLUL, MT2A, CD86, RABGAP1, GALNT7, RCOR1, LMBR1L, JMY, ST3GAL6, EFTUD2, HLA-DPA1, CENPC, AFF4, CNST, CCDC85B, EPB41L2, ARID4A, HECA, EEF1A1, STAG1, PSME4, RPP25, EIF2D, WWP1, CNN2, MS4A7, C5AR1, GALM, EXOC4, RPS23, BICRAL, OLR1, PIP4K2A, TYW1B, PDE7B, SEPSECS, MERTK, STAM, MGAT5, ATP5PO, MCCC2, EPC1, FGD2, KPNA2, TMCC1, AFAP1, ZFYVE27, INPP1, CISD1, IER2, SKAP1, PTCH2, AFG2A, NIPA2, APRT, RCAN3, TLR4, AKAP13, SLC7A1, FUCA1, UBL5, MAN1C1, SLC40A1, LARP4, ABCF1, XPO4, GLOD4, REL, CCDC93, SDC3, ZMYM2, TPT1, VAPB, CSTB, CALM2, ETV5, CPM, TANC2, CCL14, NSUN2, FAU, CHST11, EEIG2, YBX1, SDC2, PHPT1, SOBP, IDI1, PPM1K, RPL27A, SLC22A23, GTPBP10, RUBCN, PDE3B, FLT3LG, JCHAIN, DNASE1L3, PIP5K1A, MRPL1, SOS1, PGAM1, THBS1, USP3, TUT4, CHMP7, TTF1, RPL26, FGF13, POC1B, FBXL17, PPP6C, ATP2A2, RASGEF1B, FLCN, HERC3, A2M, CIAO2B, FTL, PARP8, TBC1D5, TMEM117, RSRC1, MKNK1, ZC3H18, ZSWIM8, DDX42, YEATS2, MAN1A1, PNISR, IMMP2L, ARL4C, CD44, MT-ND2, CST3, VPS13A, SNX9, NDFIP1, RNMT, GADD45GIP1, BZW1, MAPK1, ZDHHC2, DGLUCY, HS3ST1, CD300E, LGMN, AKAP9, TNRC6C, EDA, VAMP8, PMAIP1, CELF2, EPG5, NCK2, TSC22D3, COX4I1, INPP5A, ACVR2A, SPRED2, SYTL3, KLF2, NR3C1, LSM6, LIPA, STXBP3, EHD4, CADPS2, CD163, TSEN2, TCHP, RPL10A, POLE4, FRYL, IL21R, LTB, RPL37A, ZBTB18, PTK2, RNF125, LUZP1, CUTA, NR4A1, RPL34, N4BP2L2, TIPARP, G6PD, RAB32, YTHDF1, YWHAB, TXNDC16, ZDHHC18, KIF16B, PPP2R5C, FNBP1, NAMPT, KLHL6, PPP4R3B, DOCK7, S100A10, IDH3G, MBTD1, CLIC1, CREM, OAS2, SUCNR1, WDR45B, PLEC, PRAM1, HSD17B10, KLF6, SLC18B1, CCDC88B, RBP7, CD3G, EXT1, TMEM50A, PSMB10, TRRAP, RPL24, AGAP1, ITGB1BP1, TSPO, TMEM62, DTNA, UQCRB, DOCK10, CCDC152, GCLC, EFHD2, SETD2, NR3C2, PIGBOS1, ANXA5, PHACTR4, AQP11, ACTB, ETS1, HERC1, STK17A, KLRD1, TRMT44, PRXL2A, MAPRE2, ODF2L, PID1, ZNF266, SFMBT2, FHIT, RPS11, CD8B, APOE, KDM4B, JUND, ZBTB16, RPL10, APMAP, KANSL3, RPS14, GRN, TMCC3, TXLNA, RAD51B, RPS13, ZHX2, KLRB1, PFDN5, IFITM3, CTSZ, ACOT7, MAN1A2, TMEM268, SERINC5, EEF1G, CWC27, RPL32, DUSP1, AAK1, TMEM255B, EPB41, KLHDC10, DEPTOR, ZNF217, CD8A, C1QC, DPYD, KCNMA1, ATP5MC2, MAML2, RPL22L1, DCTN3, IGF2R, SPRED1, ARPC5, TC2N, SH3BP5, PALS1, KATNBL1, RAPH1, PROK2, SIPA1L1, ZC3HAV1, FOXP1, CTIF, DSCAM, RHOB, UBA52, CD37, PISD, C1QB, PHF6, JUN, PRIM2, RPS5, ZNF846, PDGFC, WASHC4, NDUFS3, KLF4, SIGLEC1, GPNMB, TM2D1, CPVL, CNOT6L, ARID1B, SEC61G, MOAP1, ELF1, UGCG, MYO10, IL7R, COP1, SETD5, LGALS1, DBI, MT-ND4L, RAPGEF1, GNG5, SLC9A9, RBM8A, TTLL5, RAP1GAP2, FKBP8, SLC38A1, CABLES1, CLEC2D, RPL36, ABCD3, QSER1, ABL1, CCL5, NUP107, ZBTB7C, ARF4, CD74, INO80, TCF7L2, PRR5L, TMX1, REXO1, MYLIP, PDK4, HSPB1, SLC16A10, TOGARAM1, KDM5D, PER3, COPRS, RTN1, PIKFYVE, ANAPC11, PLEKHA2, RERE, OTUD1, TXNRD2, TVP23C, CCDC125, NDRG1, CCSER2, C1QA, VTI1A, IFI27, KAT2B, ISG15, RPRD2, RNF13, ABLIM1, STAT5A, NHSL2, NAA20, SND1, ZFP36L1, GNS, PDZD8, PSAP, ATXN2L, BCAT1, PABPC4, ARMCX3, MICAL2, SRPK2, ACTG1, THAP12, MGRN1, EEF1AKMT2, DDX5, RPS2, ATF4, AFF3, SC5D, BACH2, RGS1, SLC1A3, REV1, SASH1, ATF7IP, SERF2, GNG2, ZNHIT3, R3HCC1L, RABEP1, ARIH1, RHOU, ENPP4, NR2F1, APOC1, CD68, CTSC, DMXL1, HAPSTR1, MYO9A, ARHGAP18, RPS4X, IFRD1, SAMM50, NELL2, SPIRE1, MITF, DENND5B, TMEM165, RAB6A, RPS8, TYW3, MGAT4A, MOSMO, TCOF1, MBNL1, FCGRT, STK35, ELF2, APBA1, METTL21A, CRY2, ENOX2, NME2, CYC1, FAM3C, LRRC8C, HADHA, FLNA, ITGAD, GNG11, WDR37, PYM1, RIOK1, UBR5, ETFB, TRA2B, PIK3C2A, LPP, DUSP16, RPS28, JDP2, ALKBH1, TIMD4, PLD3, NDUFA12, COX7B, SCAPER, CD5L, EFL1, SCYL2, HSPA8, FEM1C, ABCG1, FOXO3, IGSF6, ACACA, TOMM5, GM2A, LSM4, CDK6, LENG8, DENND4C, ZNF331, MYD88, PRKN, CDC42SE1, CCL4, ATP5MG, FILIP1L, CCL3, CXCL12, ARSG, MARCKSL1, ME1, TNFAIP2, NPHP3, RPL13A, TOMM6, MRPS18C, DPY30, SENP7, PPP6R3, RORA, MRTFA, ATP6V1A, PPFIA1, MFN2, C1orf54, BST2, CAMK4, TLR6, NRP2, TRPM7, HLA-DRB1, APH1B, PLEKHA5, SPIDR, TECPR2, VCAM1, PRKCA, PRELID3B, SLCO2B1, MAX, IDE, TMEM164, ERN1, IKZF1, ZBTB1, RALGAPA1, RPS6, CD82, GADD45B, PTPN4, ZFP36, LILRB1, GPATCH8, SKI, POM121C, CHD1, KLF3, BBS9, RNF150, FAR1, GUK1, TMC8, CA1, KIAA1328, FRMD4B, TNKS, LRCH1, VPS13B, AFG1L, BCL11B, STAT3, GZMH, RPL8, TGFBR3, LDAH, CDKAL1, B2M, MRPS11, DIS3L2, VAMP5, PSMA4, RESF1, NKG7, NDUFA13, MCCC1, MDC1, CCL8, FTH1, HGS, SF3A3, PCED1B, CHD9, ZEB1, PLCL1, FRMD4A, SLC36A4, TRPC4AP, DYM, RBMS1, MRPL52, CBLB, POU2F1, PDE4B, FBXW4, MEPCE, ZNF445, SRRM2, TMSB4X, HLA-B, TTC28, FER, TTC7B, GPR155, TRA2A, SENP6, ANK3, SHPRH, MICU3, BLOC1S1, FAM107B, RPL13, MYO1E, FNIP1, CEP120, MTHFD1L, CEP85L, C19orf25, RPL35A, CRK, ARHGAP26, NACA, BLVRB, TMBIM6, SMG6, NCKAP5, JARID2, NET1, TTN, P2RY14, ATL2, RGL3, SMYD3, RPS24, UBR4, PER1, ANKRD12, TSTD2, SIAH2, TBCK, MT-ND1, RPS6KA5, RPL41, AXL, CMC1, PRDX4, ARHGAP12, MYL6, MLF1, NHS, UBR1, WIPF2, STAU1, PHF3, SAMD4A, TEC
Column: 40364_2026_936_MOESM22_ESM.xlsx-Sheet1-gene

Paper: PMC13330286 (part 1 of 4)
